Paper: PMC4334677
Source: Rummagene, which extracts columns of genes from supplementary tables. Genes are given as human symbols even where the study used another organism, and not in the table's order.

Column: v1.xml-Table_2-Gene
Genes (9): GATA4, GREM2, KCNA5, KCND3, KCNE4, KCNJ2, KCNJ8, NPPA, SCN5A
